Gene lists read by software from the paper's tables and supplementary files (Rummagene). Names were converted to human gene symbols, whatever the organism studied; row order is not kept.

Genes (51): GIGYF2 TNFRSF9 CKAP2 AURKA CCNB1 TK1 MAD2L1 CENPF ZYG11B BUB3 HMMR UBR7 EHMT2 MAD1L1 ALB ECT2 NUSAP1 HECTD1 GMNN TACC3 AFP FOXRED2 TFAM SUN2 ZC3H7A CKS1B RACGAP1 PLK1 OPA1 MCL1 IQGAP1 RAP1GDS1 BUB1 KIF22 TRRAP MFGE8 ANLN MFN1 CDC20 BIRC3 HS6ST2 DTYMK DPH5 CDK2 SKP2 TPX2 CDK1 EHMT1 STC2 NDFIP2 TOP2A
Column: 41392_2022_1296_MOESM2_ESM.xlsx-Table_S1-Unnamed_1
Caption: 4 decreased substrates upon SARS-CoV-2 infection at 12 hpi (Supplemental Fig. S6a and Table **S1**)  Supplemental material

Paper: PMC9808731
